Source: Rummagene, which extracts columns of genes from supplementary tables. Genes are given as human symbols even where the study used another organism, and not in the table's order.

Genes (10): BGN, COL3A1, EFEMP2, FLNA, LOX, NOTCH1, SKI, SMAD3, TGFBR1, TGFBR2
Column: ijms-21-02509.nxml--Gene_Locus_Inheritance

Paper: PMC7177585
